Paper: PMC11652115
Source: Rummagene, which extracts columns of genes from supplementary tables. Genes are given as human symbols even where the study used another organism, and not in the table's order.

Column: CTM2-14-e70131-s002.docx-1-Gene_Symbol; CTM2-14-e70131-s001.docx-0-Gene_Symbol
Genes (8): BCAT1 GAPDH GLUL GOT1 GOT2 GPER1 LDHB PC
